Gene lists read by software from the paper's tables and supplementary files (Rummagene). Names were converted to human gene symbols, whatever the organism studied; row order is not kept.

Genes (14): ADM, BMAL1, CLOCK, CRY1, CRY2, DBP, EGLN1, EGLN2, EPAS1, HIF1A, NRDC, PER1, PER2, PER3
Column: JPI-77-e70029-s001.pdf-2-Unnamed_0

Paper: PMC11740168
